Gene lists read by software from the paper's tables and supplementary files (Rummagene). Names were converted to human gene symbols, whatever the organism studied; row order is not kept.

Genes (29): HK1, CA2, HK2, PTGS1, CA9, SLC29A1, HRAS, SLC28A3, CA1, DNMT3B, TYR, ADK, SLC5A2, ADORA1, CA14, SLC5A4, ADORA2A, MMP1, EGFR, MMP8, OGA, LGALS3, MMP12, SLC5A1, CA12, LGALS9, ADORA2B, MMP7, ADORA3
Column: Table3.xlsx-Drug_target_proteins_mix1-2S_3R_4aS_12bR_-2_3_4a_8-tetrahydroxy-12b-_5-hydroxy-6-methyloxan-2-yl_oxy-3-methyl-2_4-dihydrobenzo_a_anthracene-1_7_12-trione; Table3.xlsx-Drug_target_proteins_mix2-2S_3R_4aS_12bR_-2_3_4a_8-tetrahydroxy-12b-_5-hydroxy-6-methyloxan-2-yl_oxy-3-methyl-2_4-dihydrobenzo_a_anthracene-1_7_12-trione

Genes (69): ABCC9, PIK3CA, CASP8, CYP3A4, PTGS1, PTGER3, SCN9A, EDNRA, CCNE1, MMP3, MAPK14, CA2, CA14, HDAC6, CA1, CES2, ALOX15, LGMN, NFKBIA, MMP1, MMP7, CA7, FDFT1, MPO, HDAC1, CMA1, PIK3CG, AKT1, FLT3, OPRD1, CA5A, NISCH, CES1, CA12, CDK2, RELA, MGMT, PTGS2, CASP7, IDO1, ALOX12, FBP1, PNP, CTSG, PDE10A, MAPK8, MMP14, EGFR, MMP2, BRS3, CYP2C19, MAPK9, EDNRB, ACP3, CA9, OPRM1, ESR2, CCNE2, CASP1, ALPL, MMP13, MAPK10, PKM, ERBB2, CAPN1, AURKA, MMP8, MMP9, BDKRB1
Column: Table3.xlsx-Drug_target_proteins_mix1-2-_1-hydroxy-1-methoxy-3-methylbutyl_-6-methyl-5H-_1_3_dioxolo_4_5-c_pyridin-4-one; Table3.xlsx-Drug_target_proteins_mix2-2-_1-hydroxy-1-methoxy-3-methylbutyl_-6-methyl-5H-_1_3_dioxolo_4_5-c_pyridin-4-one

Genes (103): BRPF1, LIMK2, RET, SLC6A5, CCND1, ABCG2, CDK2, CFD, MET, HUNK, TGFBR1, MAP3K15, INSR, EHMT2, LIMK1, CSF1R, IRAK4, FGFR1, BTK, HCN1, MAPK1, SBK1, GSK3B, FLT4, HTR1F, FLT3, FLT1, SLC6A4, PDGFRB, KIT, TRHR, KDR, HCN4, PRP4K, HIF1A, MAPK14, CCNB2, CILK1, AVPR2, CCNB1, YES1, POLR1A, DSTYK, AKT3, HCN2, PDE5A, WDR5, GRK7, OXSR1, BDKRB2, MPO, CCNB3, PIK3CA, LYN, PDE2A, SLC6A3, ROCK2, PIM2, BIRC2, CDK1, TYRO3, MAST1, GNRHR, DPP7, MAP3K13, NQO2, MCHR1, PDGFRA, SIRT2, CCNA2, CCNA1, PRKCZ, PDE10A, PIM3, PARP1, AXL, ELANE, DPP4, CXCR4, PRPF4, MAOA, SNRK, MAP3K12, PRKCI, ADK, TOP1, TERT, CDK4, BAD, STK38, HCN3, PDE11A, ABL1, STK39, IGF1R, PAK4, HRH4, HIPK4, SRC, ERN1, LRRK2, AKT2, DPP8
Column: Table3.xlsx-Drug_target_proteins_mix1-2-_2-methoxy-phenyl_-5-oxo-tetrahydro-furan-3-carboyl-lupinine

Genes (80): ADORA2B, CLK2, KCNA5, HRH4, HCRTR1, CCR2, TNNI3, CLK1, PTGER3, DYRK1B, SLC6A4, CRHR1, CLK4, PLAT, LYPLA2, DDR2, TAB1, TLR9, ADAMTS5, ERBB2, PIM1, PTGER1, PIM2, SLC6A2, PTGER4, EEF2K, GABRG2, TGFBR1, PIK3CA, GYS1, MAP3K7, AURKA, CYP11B1, IDO1, BRS3, HDAC2, FNTA, PDGFRB, FAAH, SIRT2, LYPLA1, CLK3, CSNK1A1, GABRA3, MAP2K1, GABRB3, CYP11B2, SOAT1, CYP19A1, GABRA1, TRPA1, SLC6A3, GHSR, FASN, PTGER2, GSK3B, IKBKE, PGGT1B, PLA2G7, AVPR1A, MCL1, TNNT2, CDK2, TNNC1, SHBG, HCRTR2, PDE10A, MTOR, MAPK10, PTAFR, DUT, HIF1A, PDPK1, SOAT2, MPO, ADORA2A, TEK, ALOX5, MAPK9, BDKRB2
Column: Table3.xlsx-Drug_target_proteins_mix1-2_5-bis_3_4-dimethoxyphenyl_-3_4-dimethyloxolane; Table3.xlsx-Drug_target_proteins_mix2-5-bis_3_4-dimethoxyphenyl_-3_4-dimethyloxolane

Genes (42): NEU4, CA12, TTR, ALDH2, PRKCA, CASP3, ABCB1, SELL, CA1, HCAR2, TYMS, PDE1B, PYGL, CA5A, PRKCD, AGTR1, PDE5A, APP, MMP1, CA14, CA6, PIM1, CA5B, FYN, CA4, MGLL, PDE9A, AKR1B10, CA9, SELP, AKR1B1, CA7, TYR, MMP12, SELE, ELANE, SLC37A4, CA13, MMP13, MMP2, PTGDR2, CA2
Column: Table3.xlsx-Drug_target_proteins_mix1-3_4-Di-O-caffeoylquinic_acid; Table3.xlsx-Drug_target_proteins_mix2-3_4-Di-O-caffeoylquinic_acid

Genes (20): NOS1, KDM5A, SLC1A3, HSD11B1, PTGS2, PIM2, ERN1, NOS3, HSD11B2, MAPKAPK2, OPRM1, PLK1, DNMT3B, PIM1, CA2, SLC1A1, SLC15A1, CA1, DNMT1, GSTP1
Column: Table3.xlsx-Drug_target_proteins_mix1-4-amino-2-hydroxy-5-_1-hydroxy-1-_5-oxo-6-bicyclo_4_1_0_hept-3-enyl_propan-2-yl_amino_-5-oxopentanoic_acid

Genes (59): CDK4, LIPC, BCL2L1, TRAP1, LIPG, GRM5, AVPR1A, ADRA2B, PTPN1, ADRA2C, BCL2, BMP1, SCN1A, AKT1, HTR1A, ADRA2A, MAP3K14, ADRB1, PAK2, HSP90AA1, ADRA1D, ESR1, BRD4, ADRB3, EHMT2, CCNA2, MMP13, OPRK1, PAK4, SLC5A1, PAK1, CCR3, EHMT1, ADK, CDK2, ADRA1B, HSP90B1, NPY5R, DRD2, NPY1R, GHSR, ESR2, PTPN2, CDC7, SCN9A, CRHR1, F10, SCN5A, PAK6, DRD3, TRPV1, ALOX5, GRM1, SIGMAR1, CCR4, PAK5, ADRA1A, AVPR2, OPRD1
Column: Table3.xlsx-Drug_target_proteins_mix1-Alfuzosin_hydrochloride

Genes (14): CA5B, DAO, CA1, CA4, CA14, CA9, SRD5A2, CA6, CA13, CA3, CA2, CA5A, CA7, CA12
Column: Table3.xlsx-Drug_target_proteins_mix1-Benzoic_acid_4-hydroxy-_1-_hexopyranosyloxy_-1_4a_5_7a-tetrahydro-4a-hydroxy-7-_hydroxymethyl_cyclopenta_c_pyran-5-yl_ester; Table3.xlsx-Drug_target_proteins_mix2-Benzoic_acid_4-hydroxy-_1-_hexopyranosyloxy_-1_4a_5_7a-tetrahydro-4a-hydroxy-7-_hydroxymethyl_cyclopenta_c_pyran-5-yl_ester

Genes (5): HTR2B, ARG1, NOS1, NOS2, HTR2C
Column: Table3.xlsx-Drug_target_proteins_mix1-Canavanine; Table3.xlsx-Drug_target_proteins_mix2-Canavanine

Genes (58): GPBAR1, AKR1B10, CDC25A, PTGFR, PTGER3, HAO1, THRB, RARG, VDR, PPARD, NPC1L1, GABRA2, UGT2B7, G6PD, HSD17B3, ITGB3, SLC22A6, JAK3, CACNA2D1, FABP4, ITGA2B, FABP2, TBXA2R, AR, SERPINA6, SAE1, PTGER2, FABP3, FABP5, SHBG, POLB, PTGDR, FFAR1, GABRG2, NR1H3, SLC6A12, GABRB2, KDM2A, KDM5C, CYP19A1, HSD11B2, NR1H4, FNTB, THRA, UBA2, CHRNA7, PTPN1, GABBR1, PLG, CDC45, PTPRC, FNTA, PPARA, HSD11B1, GSTK1, PTGER4, RARB, PHF8
Column: Table3.xlsx-Drug_target_proteins_mix1-Chenodeoxycholic_acid

Genes (47): CCNB1, PIM1, GSK3B, GAA, CDA, CA7, ADORA2A, TK1, ADORA3, MAPK1, CA2, CA13, CCNA2, ADA, GBA1, CA9, MCL1, IL2, CCND1, TNF, OGA, TYMP, PNP, CA5A, HK2, MGAM, CDK4, CDK2, PTPN2, AKR1B1, FUCA1, CA1, GRK1, ADK, HK1, CCNA1, GGH, HSPA5, DAO, ALDH2, AHCY, CA12, DPP4, GAPDH, HSPA8, ADORA1, CDK1
Column: Table3.xlsx-Drug_target_proteins_mix1-Esculin; Table3.xlsx-Drug_target_proteins_mix2-Esculin

Genes (16): ELANE, SLC28A3, TNNI3, CA7, ADRA2C, NOX4, PTPN1, EPHX2, CA4, TNNC1, SLC29A1, TNNT2, ESR1, SLC5A4, SLC5A2, ACHE
Column: Table3.xlsx-Drug_target_proteins_mix1-fucosyltransferase_V; Table3.xlsx-Drug_target_proteins_mix2-fucosyltransferase_V

Genes (32): GCLC, ERAP2, SPSB2, MMP7, PPARG, ENPEP, MME, GSTP1, GSTM1, SLC5A1, ACE, FNTB, GSTA1, PRKCE, DPP4, CAPN1, GSTA2, BACE1, BHMT, MMP3, PGC, FNTA, GSTK1, OTC, XIAP, MMP1, GRIA2, CTSB, HLA-A, GLO1, SLC1A1, GRB2
Column: Table3.xlsx-Drug_target_proteins_mix1-Glutathione_reduced; Table3.xlsx-Drug_target_proteins_mix2-Glutathione_reduced

Genes (33): KCNA5, BACE1, CDC25B, CHRM5, PDE11A, ADRB2, CHRM1, ADRB3, HTR3A, KCNJ1, HTR1D, LRRK2, ADRB1, HTR1F, DUSP3, GRIN1, OPRL1, PDE5A, DRD1, HSD17B7, CHRM2, PNP, CHRM4, HTR1A, PDE10A, DRD4, TRPV3, GRIN2B, IDO1, CYP2D6, CHRNA4, PPP5C, CHRM3
Column: Table3.xlsx-Drug_target_proteins_mix1-heteratisine

Genes (9): PIM2, PARP1, TPO, NOS2, CCR1, MALT1, IMPDH2, CYP2A6, PIM1
Column: Table3.xlsx-Drug_target_proteins_mix1-Indole-3-carboxyaldehyde; Table3.xlsx-Drug_target_proteins_mix2-Indole-3-carboxyaldehyde_LC-ESI-QTOF_MS2_CE

Genes (107): FNTA, GCK, AKR1B10, WEE1, BACE2, PDGFRB, LCK, BRAF, ALPL, MAP2K1, PRKACA, CDK1, HDAC8, CTSS, CYP11B1, MTOR, CRHR1, ADORA3, EPHB4, RIPK2, HTR7, PLK1, HSP90AA1, CNR2, CLK3, DNM1, CCNA2, ROCK1, ASF1A, MAPK8, HSD17B2, PIK3R1, PIM2, PRKCZ, CCNE2, PIK3CG, HSD17B3, KIF11, NOX4, OPRD1, NEK1, TRPC6, VCP, TSPO, CYP11B2, TLR9, DRD2, GCGR, CCNB1, CCNB2, PDK1, CLK4, SERPINE1, EZR, CCNB3, LNPEP, PTK2, ROS1, CNR1, SYK, PTGES, NOX1, BCL2L1, OPRM1, CDK4, RORC, CSF1R, PDE4C, MELK, PFKFB3, JAK2, ERN1, CCNE1, PTGS2, FNTB, HDAC1, PIM1, HTR2C, RET, AR, HSD17B1, MPEG1, AURKA, FLT3, RAF1, PTGS1, MMP9, PIK3CA, HDAC6, AURKB, EP300, CCNA1, NR3C1, PDE10A, MAPKAPK2, MAPK10, CLK2, TRPV1, FLT1, DHODH, PCNA, ABCB1, ITK, CHEK1, MCL1, CDK2, PDPK1
Column: Table3.xlsx-Drug_target_proteins_mix1-Licarin_A; Table3.xlsx-Drug_target_proteins_mix2-Licarin_A

Genes (100): GABRG2, ELANE, PRKDC, GABRB3, PABPC1, EZH2, PTGS2, CA1, PSENEN, SELE, PDGFRB, KCNK9, GPR119, PGGT1B, HSD11B1, CTSB, F10, ACHE, CAPN1, ACACB, KCNH2, SLC2A3, XIAP, CCR4, ADORA1, GABRA3, MGLL, SLC2A2, KCNK3, PTAFR, DNAJA1, GRM2, ABL1, TNK2, BCHE, ITK, TPSAB1, MMP13, GRM1, GABRA1, PSEN1, RAP1A, KRAS, TERT, CA12, PDE10A, SMO, GRM4, APH1A, ALOX5, PDE4B, EPHX2, PSEN2, PTPN7, F2, GABRA5, MPI, PHOSPHO1, SLC2A1, GABRA6, KDR, PRSS3, TAOK1, TAOK3, CYP19A1, SCN9A, APH1B, TNNT2, HSD17B2, MAP3K12, MAPK10, TNNC1, CNR1, FAAH, CA2, CRHR1, CDK4, GRM5, SRC, FKBP1A, NPY5R, FYN, MMP16, FNTB, TNNI3, CA9, BIRC2, SERPINC1, PREP, ESR1, ICAM1, NCSTN, MMP1, BRAF, CHRM5, FNTA, HLA-DRB1, MMP2, EPHX1, CTSL
Column: Table3.xlsx-Drug_target_proteins_mix1-MMV020291

Genes (27): SLC28A3, CA5A, SLC5A2, ABCB1, CA3, MMP13, SLC5A4, MMP8, SRD5A1, CA6, EPHX2, CA13, LGALS1, CA4, CA2, MMP7, TYR, TERT, SLC5A1, CA12, CA7, CA5B, TAS2R31, MMP12, CYP19A1, CA1, CYP1B1
Column: Table3.xlsx-Drug_target_proteins_mix1-neoeriocitrin; Table3.xlsx-Drug_target_proteins_mix2-neoeriocitrin

Genes (19): SUV39H1, DNMT3B, EHMT2, DOT1L, PRMT5, KMT2A, EZH1, SETDB1, DNMT1, SMYD2, PRMT3, YARS1, INMT, PRMT1, EZH2, CARM1, EHMT1, CA1, NNMT
Column: Table3.xlsx-Drug_target_proteins_mix1-N-Fructosyl_phenylalanine; Table3.xlsx-Drug_target_proteins_mix2-N-Fructosyl_phenylalanine

Genes (104): CCNE2, ADORA2B, HSD17B3, RET, LIPG, CHEK1, HRH1, CDC25A, PCNA, KCNH2, HDAC1, PDE10A, BRAF, SPHK1, ADRA2C, ADRA2A, CDC42BPA, SLC6A4, CDK5, NEK1, ERBB2, TRPV1, DYRK1A, CYP1A2, MMP16, RAC1, MPEG1, RAF1, IGF1R, KDM4B, CCNB2, RIPK2, LIMK1, PTGS1, CHRM4, MYLK, HSP90AB1, BCHE, CDC25B, PDE2A, MAPK1, HDAC8, HTR2B, SGK1, CCR8, SLC6A13, CCNB3, CDK5R1, ADORA2A, PRKCA, CDK1, PIM1, CLK1, SHBG, HDAC3, CHRM3, SIGMAR1, ALOX15, PFKFB3, SLC6A2, TNK2, HTR2A, CCNB1, PIM2, EPHX2, DMPK, SCN9A, WEE1, MCHR1, CHRM2, HSD11B1, DRD4, MAP2K1, ACHE, CHRM1, OPRK1, CCND1, MME, MAPKAPK2, PRKCZ, HTR1A, CDK4, PLAU, HRH2, HDAC10, CDC7, KIT, HDAC6, SLC6A11, MAP4K4, KAT2B, FLT1, ADRA2B, FGFR1, DRD2, MAPK3, HDAC11, AR, CNR1, SPHK2, VCP, CNR2, DRD3, ROCK2
Column: Table3.xlsx-Drug_target_proteins_mix1-Nonivamide

Genes (22): DAGLA, ADORA2A, CDK2, NEU4, APH1A, PSEN2, DAGLB, ABHD12, ADORA1, CNR1, ABHD6, AHCY, PLA2G7, PSEN1, NEU2, NCSTN, ADORA3, KDR, ABHD16A, NEU3, PSENEN, APH1B
Column: Table3.xlsx-Drug_target_proteins_mix1-Pangamic_Acid_Sodium

Genes (105): HTR2C, CHRNA3, ADRB2, CASR, MAP2K1, IRAK4, GRIN2B, HTR1B, DPP8, CHRNA6, CHRM3, PNMT, GSK3A, PDE1C, MAPK11, PARP1, CTSC, DRD1, DRD4, PIM2, HTR3A, HTR1F, CDK2, TRPV3, ADRA1D, OPRL1, SIGMAR1, TACR1, SCN5A, DRD3, HTR1D, ADRA1B, ADRA2A, MMP3, HRH1, ADRA2B, PRKDC, PRMT6, KDM1A, METAP2, KCNK3, ACHE, ROCK2, F10, MMP1, PIM1, GHSR, XPNPEP1, LTA4H, PDE10A, JAK1, MCHR1, CCNA2, DPP4, MMP2, ADRA2C, CHRM2, CHRNA7, OGFRL1, NOS1, CHRM4, CCNE2, CDK9, PRMT8, TYK2, HTR2B, CCNA1, XIAP, CHRNB2, CASP1, KCNA5, ADRB1, PDE9A, BIRC2, CHEK1, CHRM5, AKT1, PRMT1, MAPK14, FLT3, LAP3, PDE7A, ADAM17, BRD2, CHRNB3, HRH4, HRH3, XPNPEP2, LRRK2, JAK2, CASP8, HTR7, PEPD, HTR1A, OPRM1, DPP9, DRD2, HTR6, CHRNA4, CCNE1, BIRC3, DPP7, ADRB3, UTS2R, CHRM1
Column: Table3.xlsx-Drug_target_proteins_mix1-platyphylline

Genes (61): MMP7, HK2, HSP90AA1, MMP9, IGFBP3, LGALS9, ERN1, CA2, PRKCA, MMP8, GSK3B, HSPA8, SLC28A2, MME, CA12, CA13, CA1, DNMT1, OGA, MAPK10, PNP, MMP3, ADA, ADAM17, HRAS, MCL1, AKR1C3, TOP1, MMP13, TYMP, EGFR, EPHX2, GAA, LGALS3, PABPC1, HSPA5, CA7, CCNA2, CA9, ADORA3, SLC29A1, ADORA2A, MMP2, LGALS7, GAPDH, EDNRA, EIF4H, CCNA1, CDK2, CA5A, MMP1, FUCA1, GBA1, SLC28A3, HK1, ADORA2B, ADK, F2, TK1, MMP12, CDK1
Column: Table3.xlsx-Drug_target_proteins_mix1-Rutarin; Table3.xlsx-Drug_target_proteins_mix2-Rutarin

Genes (55): CHEK2, SLC18A2, CHRM5, P2RX7, CHRM3, NOS2, PIK3CA, KCNA5, MAPK8, ADRB1, ROCK2, LRRK2, PRMT1, PNP, TRPV3, OPRK1, F10, HTR1F, ADRA1D, HTR1D, DUSP3, OPRM1, GRIN2B, KCNJ1, PDE5A, MAN2A1, PDE11A, ADRB2, CREBBP, CHEK1, CDC25B, IDO1, CHRM1, GRIN1, FAP, PDE10A, ADORA3, MAPK9, CHRNA4, FLT3, CHRM4, MAN1B1, DPP8, TOP2A, MTAP, CHRM2, PRMT6, DPP4, OPRL1, DPP7, DRD1, PRMT8, EGFR, GBA1, PNMT
Column: Table3.xlsx-Drug_target_proteins_mix1-Splendoline; Table3.xlsx-Drug_target_proteins_mix2-Splendoline

Genes (28): HSP90B1, MMP9, CDK1, EGLN1, PPARG, MMP8, LIMK1, PRKAA1, PRKCE, HSP90AB1, NOX4, ELANE, PIK3CG, PRKCH, ALOX15, HSPA1A, AKR1B1, PDE5A, PRKCG, MMP1, ALOX12, PRKCA, LCK, MMP2, PRKCB, GCGR, PRKCD, CXCR2
Column: Table3.xlsx-Drug_target_proteins_mix1-sulochrin; Table3.xlsx-Drug_target_proteins_mix2-sulochrin

Genes (105): CCNB3, GPR88, CDK4, PSMB5, AKT2, FNTA, CCNB2, CCNE1, NPY2R, ESR2, CHRM3, AVPR1A, FNTB, PIM2, TACR2, ADRB1, PRKCQ, DRD2, SLC6A2, FDFT1, DRD3, PSMB2, DHCR7, TACR1, EBPL, CRHR1, ASIC3, DRD4, HRH3, OPRM1, PLD2, CHRNA7, PTGS1, ESRRA, CDK9, EBP, ABCB1, PLD1, LCK, DRD1, PGR, CDK1, ADORA2A, ADRA2B, HTR1D, PGGT1B, CYP19A1, CHRM2, SLC6A4, CCNE2, PSMB1, F2, ADRA1A, BIRC2, KHK, KDM1A, DPP4, HTR1F, ACHE, LTA4H, OPRD1, PRKCD, ADRB3, OPRK1, HTR2C, MC1R, PIM1, SIGMAR1, MC5R, CDK2, GNRHR, CCND1, CYP26A1, HTR5A, ESR1, TBXAS1, HRH2, CHRM1, NPY1R, ADRA1D, CCNT1, KCNH2, HTR2A, XIAP, HTR2B, FLT3, REN, ESRRG, ERBB2, CHRM5, AR, SLC6A3, SLC6A5, AVPR2, ADORA3, ADRA2C, MAPK14, ADRA2A, EGFR, AKT1, FYN, CCNB1, PIM3, HTR6, CHRM4
Column: Table3.xlsx-Drug_target_proteins_mix1-Tamoxifen

Genes (80): EIF2AK3, GLI1, MMP1, MMP14, NTRK1, FNTB, CXCR2, PCSK7, JUN, PRKCE, AGTR1, OPRD1, PRKCB, CDK2, MMP3, HSP90AB1, PTPN1, CXCR1, KDM1A, CDK7, CASP8, MMP8, PDE5A, ADORA2A, AURKA, PGGT1B, CAPN1, KCNA3, EDNRA, FARS2, PRKCD, TERT, PAK2, PPM1B, CASP1, PAK3, MMP7, CTSD, ADAM17, FDFT1, PRSS3, AR, CCNH, CASP3, PTPA, LRRK2, CDC7, PPP2CA, LIPG, PPP2R5A, CCNA2, MMP13, PDE4D, PDE10A, F10, PRKCQ, PTGS2, MMP2, PLAT, PPP1CC, ITK, ATP2A1, CCNE1, CCNA1, ADAM10, PRKCH, GCK, IGF1R, PAK1, PRKCA, IDO1, IMPDH2, AURKB, F11, FNTA, HSD11B1, FBP1, P2RX3, EIF4A1, ADORA3
Column: Table3.xlsx-Drug_target_proteins_mix1-Tonantzitlolone_B

Genes (107): SLC18A3, OPRL1, HTR4, CHRNB4, MST1R, MAP3K12, GSK3A, BCHE, DRD3, TLR4, HTR1A, CHRM1, PRKCQ, CDK2, PRKCZ, SLC18A2, KISS1R, HTR7, DRD1, PARP1, TNNI3, CHRNA5, CYP2D6, ADRA2C, PLK2, ZAP70, HTR2C, ROCK1, ADORA2A, NOS2, LYN, WNK2, HRH3, CHRM5, NOS1, CYP51A1, OPRM1, PDGFRB, KIT, ABL1, ABCB1, TYK2, NEK1, SIGMAR1, HRH1, HSP90AA1, PDE11A, CAMK2G, RPS6KA1, HRH4, OPRK1, HTR2A, JAK1, CHRNA7, FGFR3, TNNT2, BAZ2B, CHRNA4, TRPV3, SLC6A9, FGFR1, MAP3K5, ADRA1D, JAK3, CHRM4, CDK6, PDE10A, BAZ2A, KCNH2, CCNA2, CHRNA3, ADRA1A, TNNC1, HRH2, CHRNB3, HTR1F, ERBB2, GSK3B, CHRNA2, TRPA1, SLC6A3, CHRM3, CCNA1, PIM1, SLC6A2, OPRD1, ADRA1B, ROCK2, JAK2, LRRK2, TEK, CHRNA6, FLT3, SLC6A4, TRPM8, PLK1, CHRM2, PDE9A, PDE1C, PIM3, MTAP, DRD4, BLK, CHRNB2, UTS2R, ADRB2, DRD2
Column: Table3.xlsx-Drug_target_proteins_mix1-Venlafaxine

Genes (11): MMP1, MAPK1, MAPK3, PTPN1, PDK1, ADAMTS5, SLC8A1, MMP2, MMP9, KDR, PORCN
Column: Table3.xlsx-Drug_target_proteins_mix1-2_4-dihydroxy-6-pentylphenoxy_-6-hydroxy-3-pentylisochromen-1-one; Table3.xlsx-Drug_target_proteins_mix2-8-_2_4-dihydroxy-6-pentylphenoxy_-6-hydroxy-3-pentylisochromen-1-one

Genes (103): CCNE1, JAK1, CTSL, CES2, KIT, TYK2, NQO2, PDE10A, MALT1, NOS2, ABL1, KCNN2, TAAR1, TYMP, ADAMTS5, MET, MAOB, ST3GAL1, SRC, SIRT2, ST6GAL1, CA14, PDE5A, PTGS2, CA4, SLC5A2, ABCG2, TNKS, CA2, KLK2, PREP, FGFR1, GRM5, GRM2, JAK3, ALOX5, PTGS1, CDC7, CYP17A1, CA13, MT-ND4, PARP2, FAP, GSK3B, KCNN3, CDK2, JAK2, TAS2R31, CCND1, HTR6, CYP19A1, CBR1, NOTUM, ADORA3, PLEC, FUT5, NAAA, CHEK1, PDE4A, TRPA1, HSD17B1, SHBG, DHODH, ALDH1A1, MAPK8, DUSP3, SYK, CA12, CCNE2, LTB4R, KLK1, CTSB, CYP11B2, TLR9, RXRA, CES1, ACHE, ESR2, P2RX7, ADORA2B, TGM2, KCNN1, CYP11B1, CXCR3, CA1, MGLL, ADORA2A, NOS1, MAPK9, TNKS2, MPO, ADORA1, CDK4, KDR, PDE7A, KDM4C, CA7, KAT2B, CTSS, ALOX15, ABCC1, PTPN1, ESR1
Column: Table3.xlsx-Drug_target_proteins_mix1-2R_-5-methoxy-2-methyl-2_3_8_9-tetrahydrofuro_2_3-h_chromen-4-one; Table3.xlsx-Drug_target_proteins_mix2-2R_-5-methoxy-2-methyl-2_3_8_9-tetrahydrofuro_2_3-h_chromen-4-one

Genes (13): F10, PTPN1, AKR1B1, PTPN2, SERPINE1, SQLE, IMPDH2, HSP90AA1, ACHE, ABCB1, BACE1, TDP1, AMY1A
Column: Table3.xlsx-Drug_target_proteins_mix1-2R_3S_4S_5S_-3_4-dihydroxy-5-_3_4_5-trihydroxybenzoyl_oxyoxan-2-yl_methyl_3_4_5-trihydroxybenzoate

Genes (22): SLC29A1, IL2, CA12, KIT, CA13, CA1, XDH, TOP1, PDGFRB, ALDH2, ABL1, TNF, ADORA3, MAPK14, PDGFRA, GBA1, SRC, ADORA1, CA9, AKR1B1, TYMP, CA2
Column: Table3.xlsx-Drug_target_proteins_mix1-2S_3R_4R_5R_6S_-3_4_5-trihydroxy-6-methyloxan-2-yl_oxy-3-_4-_2S_3R_4R_5R_6S_-3_4_5-trihydroxy-6-methyloxan-2-yl_oxyphenyl_chromen-4-one; Table3.xlsx-Drug_target_proteins_mix2-7-_2S_3R_4R_5R_6S_-3_4_5-trihydroxy-6-methyloxan-2-yl_oxy-3-_4-_2S_3R_4R_5R_6S_-3_4_5-trihydroxy-6-methyloxan-2-yl_oxyphenyl_chromen-4-one

Genes (21): DNM1, NR1H2, CTSL, ESR1, MAP2K1, TLR9, ADCY10, NR1H3, CYP19A1, LYPLA2, CA13, HSD17B2, HDAC1, ESR2, POLA1, SHBG, AKR1C3, LYPLA1, PDK1, GSK3B, CTSK
Column: Table3.xlsx-Drug_target_proteins_mix1-5-acetyloxy-1_7-bis_3_4-dihydroxyphenyl_heptan-3-yl_acetate; Table3.xlsx-Drug_target_proteins_mix2-5-acetyloxy-1_7-bis_3_4-dihydroxyphenyl_heptan-3-yl_acetate

Genes (104): F11, MME, TSPO, ITGA4, PTGDR, IGF1R, FNTB, BRD2, KLKB1, HSP90AA1, HMGCR, HSD11B1, KDR, CSNK2A1, TBXAS1, GCK, PIK3CD, ITGB3, PRKAA2, MMP8, EDNRA, LIMK2, ITGB1, PDE4A, CPA1, ITGAV, PIK3CG, MMP14, PRSS1, MC5R, GRM2, KEAP1, AGTR1, MC4R, PTGES, EDNRB, RXRA, PTGER4, CNR1, BRD3, ADAMTS5, PYGL, MMP13, MDM2, PIK3CB, CYP26A1, ACE2, CXCR2, ECE1, CSF1R, BRD4, RBP4, CTRC, CDC25A, PIK3CA, CAPN1, CPT2, CPT1B, OXER1, MMP9, NTSR1, MAPK8, MMP12, PRKAB1, PTGDR2, ITGB7, PTPN1, FNTA, MMP2, SLC22A1, PTGS1, ABCC8, PTGER3, PIM1, ADAMTS4, HSD11B2, CFD, AURKA, CNR2, GSK3A, PTGS2, MCL1, MMP3, OXTR, CYP17A1, TBXA2R, PDE4C, TP53, KDM4C, CCKBR, RARB, MC1R, ADAM17, PTGER1, CTSA, PRKAG1, SLC22A12, RARA, PDE4B, KCNH2, MMP1, VCP, F2, PLA2G10
Column: Table3.xlsx-Drug_target_proteins_mix1-2-_4a-methyl-8-methylidene-4-_3-methylpentanoyloxy_-1_2_3_4_5_6_7_8a-octahydronaphthalen-2-yl_prop-2-enoic_acid; Table3.xlsx-Drug_target_proteins_mix2-2-_4a-methyl-8-methylidene-4-_3-methylpentanoyloxy_-1_2_3_4_5_6_7_8a-octahydronaphthalen-2-yl_prop-2-enoic_acid

Genes (6): CA1, SLC29A1, ALDH2, IL2, CA13, TNF
Column: Table3.xlsx-Drug_target_proteins_mix1-6-hydroxy-8-_7-hydroxy-2-oxochromen-8-yl_-7-_3_4_5-trihydroxy-6-_hydroxymethyl_oxan-2-yl_oxychromen-2-one; Table3.xlsx-Drug_target_proteins_mix2-6-hydroxy-8-_7-hydroxy-2-oxochromen-8-yl_-7-_3_4_5-trihydroxy-6-_hydroxymethyl_oxan-2-yl_oxychromen-2-one

Genes (13): IL2, ADORA1, AKR1B1, TOP1, CA12, CA1, ALDH2, CA13, CA14, CA2, CA9, TNF, XDH
Column: Table3.xlsx-Drug_target_proteins_mix1-9-methoxy-7-_4-_3_4_5-trihydroxy-6-_3_4_5-trihydroxy-6-_hydroxymethyl_oxan-2-yl_oxymethyl_oxan-2-yl_oxyphenyl_-_1_3_dioxolo_4_5-g_chromen-8-one; Table3.xlsx-Drug_target_proteins_mix2-9-methoxy-7-_4-_3_4_5-trihydroxy-6-_3_4_5-trihydroxy-6-_hydroxymethyl_oxan-2-yl_oxymethyl_oxan-2-yl_oxyphenyl_-_1_3_dioxolo_4_5-g_chromen-8-one

Genes (44): EHMT1, FHIT, HSPA1A, PARG, P2RX1, FBP1, HSPA8, DPP4, MAPKAPK2, AKT1, ASNS, P2RY12, ADORA2A, ADORA3, EP300, HSPA5, RNASE1, ST6GAL1, RNASEL, ADCY10, SRM, SETD7, CD38, P2RY11, CDC42, P2RY1, ADORA1, HLCS, BCHE, RAC1, CHAT, EHMT2, EIF4E, ENPP1, HPRT1, POLB, AMD1, RNASE2, AHCY, DNPH1, ADK, SRC, RARS1, DTYMK
Column: Table3.xlsx-Drug_target_proteins_mix1-Adenosine_3_5_-cyclicmonophosphate; Table3.xlsx-Drug_target_proteins_mix2-Adenosine_3_5_-cyclicmonophosphate

Genes (21): SLC37A4, MMP12, ABCB1, ACP1, PDE9A, PDE1B, PYGL, MMP13, MGLL, ELANE, MMP2, APP, NEU4, DYRK1B, BACE1, AKR1B10, PRKCD, AKR1B1, PDE4D, PRKCA, CLK1
Column: Table3.xlsx-Drug_target_proteins_mix1-Coumaroyl_quinic_acid

Genes (14): BRD4, SLC5A2, ALOX5, MAPK9, SOAT1, CFD, SOAT2, HIF1A, SHBG, PTAFR, SLC6A4, PDE10A, GSK3B, MCL1
Column: Table3.xlsx-Drug_target_proteins_mix1-eudesmin; Table3.xlsx-Drug_target_proteins_mix2-eudesmin

Genes (24): P2RY6, P2RY11, EIF4E, RNASE1, HSPA1A, HPRT1, RNASEL, DNPH1, RARS1, RAC1, HLCS, RNASE2, DTYMK, P2RY1, MAPKAPK2, FBP1, TERT, ST6GAL1, OGT, CD38, P2RX1, POLB, CDC42, PARG
Column: Table3.xlsx-Drug_target_proteins_mix1-Guanosine_cyclic_monophosphate; Table3.xlsx-Drug_target_proteins_mix2-Guanosine_cyclic_monophosphate

Genes (18): HSP90AA1, PYGB, PYGM, NCSTN, HPSE, APH1A, LGALS8, FGF1, PSEN2, CDK1, LGALS4, GBA1, FGF2, PSEN1, LGALS3, PSENEN, VEGFA, APH1B
Column: Table3.xlsx-Drug_target_proteins_mix1-Hexose; Table3.xlsx-Drug_target_proteins_mix2-Hexose

Genes (40): TYR, IGFBP3, IMPDH1, ADORA1, HK1, CA2, SLC5A2, ADORA3, FUCA1, NADK, ADK, MMP7, HK2, MMP8, ADA, SRD5A1, AKR1B1, CA1, MGMT, HRAS, CA9, FOLH1, HSPA8, PABPC1, CA14, MMP1, TOP1, MAPK14, SLC5A1, EIF4H, SLC5A4, ADORA2B, EPHX2, EGFR, MMP13, SLC29A1, GBA1, CA12, ADORA2A, HSPA5
Column: Table3.xlsx-Drug_target_proteins_mix1-Lusitanicoside; Table3.xlsx-Drug_target_proteins_mix2-Lusitanicoside

Genes (35): TYR, ESR2, CDK2, HSD17B14, CCNE1, HTR2B, MAOA, WEE1, CDK1, PLK1, CALM1, PDK1, DUSP3, IGF1R, CDK3, MMP2, MKNK2, CCNB1, FLT3, TOP1, CHEK1, INSR, TERT, MTOR, AURKA, UPP1, HSD17B2, MMP9, EIF2AK2, HSD17B1, ABL1, CDK4, CCNE2, MAOB, MYLK
Column: Table3.xlsx-Drug_target_proteins_mix1-methyl_4-hydroxy-3-_4-hydroxyphenyl_-2-_4-hydroxyphenyl_methyl_-5-oxofuran-2-carboxylate; Table3.xlsx-Drug_target_proteins_mix2-methyl_4-hydroxy-3-_4-hydroxyphenyl_-2-_4-hydroxyphenyl_methyl_-5-oxofuran-2-carboxylate

Genes (47): NEU4, KDM4D, CSNK2A1, NOX4, MME, PYGL, EGFR, GRK6, CASP1, MMP14, ESR2, CYP19A1, ESR1, CASP7, ECE1, CASP6, MMP9, OPRM1, PPARG, FTO, KDM4C, ELANE, CSNK2A2, PIK3CA, CASP8, CAMKK2, MMP8, FDFT1, MMP16, BCL2, CXCR2, MMP1, MMP13, MAPK8, PIK3CG, LCK, PYGM, PIM1, MMP2, DNMT3B, NR4A1, INSR, CASP2, LIMK1, EGLN1, AMPD3, CASP3
Column: Table3.xlsx-Drug_target_proteins_mix1-Parietinic_acid

Genes (109): PGR, TNKS2, GABRG2, C1R, GRK2, AKT1, TKT, FLT3, NPY5R, PIK3CA, PRKD1, ADORA3, CYP11B1, CCNB1, CSNK1D, CCNB3, AGPAT2, CYP11B2, GABRA1, NR1H2, TBXA2R, NAAA, NQO2, PRSS1, MAPK14, GABRB3, DYRK1B, PDE10A, PDE7A, PARP2, ADORA1, DRD1, JAK2, CDC25B, NAMPT, CES2, QPCT, SLC6A3, CTSS, PRKDC, ABL1, TSPO, KCNK3, NOS2, ADAM17, PSEN2, GRM5, CHEK1, MAOA, CDK1, SCN10A, SRC, CES1, CDC25A, TYMS, ADORA2A, DRD2, NOS1, CNR1, PTGS2, SLC6A4, ELANE, HMOX1, F2, NR1H3, NCSTN, P2RX7, APH1A, KCNK9, CYP2A6, TBXAS1, PGGT1B, TGFBR1, CTSC, ROS1, GABRA3, FAAH, CTSK, PIP4K2C, HSP90B1, CYP17A1, PLAU, GABRA5, STAT3, AKR1C3, KDR, PARP1, LIPE, SCN2A, GRM4, KCNA3, CTSB, GABRA2, FNTA, SHH, PTGS1, DYRK1A, TUBB1, METAP2, ALDH3A1, FNTB, FLT1, CLK1, ACHE, CCNB2, TNKS, RORC, CTSL, PSENEN
Column: Table3.xlsx-Drug_target_proteins_mix1-Rofecoxib

Genes (14): CASP8, CASP1, POLA1, POLB, CASP6, ALOX12, TUBB1, KDM4C, CASP7, CYP19A1, SLC37A4, KDM4D, CASP2, ATIC
Column: Table3.xlsx-Drug_target_proteins_mix1-Thamnolic_acid

Genes (854): TGM2, GCK, METAP2, MAPK8, JAK3, CDK5R1, G6PD, HDAC3, ASNS, KCNH2, HSP90B1, PRKCQ, FABP5, CA9, DHCR7, LNPEP, KDM5A, CHAT, CHRM2, MAPK10, F10, CDK3, BAD, RORC, KIF11, TYR, GCGR, TRPC6, MPI, AMD1, CA1, CTRC, GSTA1, OPRK1, POLR1A, EIF4A1, SLC37A4, PDE4D, FDFT1, CLK3, PHF8, RET, SIGMAR1, REN, MAP2K1, MAPK11, PRKDC, PDE1B, CHRNA6, LGALS8, FHIT, AKT3, AMPD3, PPM1B, NPY5R, TBXA2R, PRKCZ, IMPDH2, ARG1, PEPD, ESRRG, NOTUM, KLK2, LGALS9, CYP1B1, SQLE, PARP2, GABRA1, ASIC3, DNM1, KCNJ1, KHK, SBK1, ALPL, PIK3CD, CLK2, MELK, ROCK2, TLR4, PRKCG, DNPH1, MMP8, ZAP70, CALM1, CACNA2D1, SRM, PTPN1, SCN10A, GSK3B, PIK3CB, NPY2R, SPSB2, FNTB, SELE, ERN1, PTGFR, EGLN1, ERAP2, CDC25A, ICAM1, MMP12, CNR2, EGLN3, GRK7, MST1R, OGA, MMP16, FGFR1, NADK, ADRA2B, SLC18A3, BCHE, PLG, GRIN2B, EEF2K, KCNN2, HMGCR, SLC22A12, OGT, NOS2, NOS1, KDM4D, RARG, PTK2, DTYMK, ITGB7, TRPA1, CCNT1, PPP2CA, TRPM8, KAT2B, PTGER3, HDAC10, TYK2, DHODH, CTSG, CES2, CDK5, CASR, OXER1, ADAMTS5, SLC8A1, AKR1B10, FARS2, SELL, PSEN1, HCN1, ENPP1, PLA2G7, WDR5, CASP8, MAPK14, DYRK1B, PGGT1B, LGALS7, HDAC8, GABBR1, PYGM, KDR, HTR6, P2RY6, AURKB, CCR3, STK39, ESR2, ABL1, CCNB3, FAP, AKR1C3, DPP8, HLA-A, ADRA2A, GABRB2, ITGAV, FUCA1, CHRNA7, SCN2A, PLD1, GPBAR1, TACR1, MMP1, PAK1, LTB4R, GSK3A, GRB2, ADAMTS4, SLC6A5, ASF1A, PRKAG1, PDE4C, KLK1, FKBP1A, NOX4, GABRB3, CHRM4, ACP3, NCSTN, PDE4A, PRKD1, HMOX1, PTGS2, P2RY12, MMP13, NPC1L1, HLCS, ALOX15, KCNN1, LIPG, ECE1, CPT2, ADORA1, SLC22A6, FABP3, ACP1, MDM2, DMPK, HRH1, RXRA, ELANE, PRKAA2, SLC28A2, PRKCI, HRH3, ADRA1D, CSF1R, ITGA4, EPHX1, CARM1, DUSP3, MMP2, CA6, CCNE1, PRKAB1, BRD3, PORCN, MALT1, MAST1, HTR7, BAZ2A, KDM2A, BIRC2, PRKCD, FYN, MAPK9, PFKFB3, PRKAA1, XPNPEP1, ABCC9, XDH, PRSS3, TLR9, PHOSPHO1, HDAC11, RARB, GSTA2, ESRRA, SLC5A4, CDC25B, GABRA6, MMP14, LYPLA2, ADORA2B, PTAFR, KRAS, DAGLB, FABP2, CCNB2, PSMB2, MT-ND4, CCNA1, KMT2A, PDE2A, CCR1, POLA1, PPP5C, CYP17A1, CXCR2, PRKCH, TYMS, HSD17B7, PSENEN, LIMK2, PIM2, FGF1, CNR1, LGMN, GRK6, ABCG2, SLC22A1, AVPR2, BDKRB2, SUV39H1, CYP51A1, PTGER2, OXTR, ADAM10, MAPKAPK2, SERPINE1, ATIC, TBXAS1, HTR1D, NPY1R, HSPA1A, TAS2R31, LIMK1, SRD5A2, CTSA, CPT1B, ESR1, LGALS1, PDK1, PTPRC, ALDH2, ROS1, SLC6A2, GAPDH, KCNK9, ALDH1A1, BRS3, PARG, VEGFA, HCRTR1, WEE1, CCR4, ADRB1, ALOX12, XPNPEP2, NR1H2, TRHR, PAK3, TYRO3, HSD17B3, CASP7, PLD2, RELA, LRRK2, HSD17B1, MPO, NEU3, CSNK2A1, DPP9, NISCH, CHEK1, PIM1, BACE2, UTS2R, NTRK1, DRD1, BIRC3, XIAP, PTGES, EDNRB, CD38, DRD2, TAOK1, DNMT3B, PDE11A, MMP9, HDAC6, KCNA5, APH1A, CSNK2A2, OTC, TEK, MAP3K15, CDK6, DRD3, MMP7, AURKA, MC1R, HRH4, FAAH, CDC7, ITGB3, CHEK2, BBOX1, EGFR, NR4A1, P2RX3, HK1, EIF2AK2, PTPN7, F11, EPHX2, MAN2A1, ACE, PIK3CG, FLT3, SLC15A1, BLK, OGFRL1, PTPA, AHCY, MCL1, HK2, TNK2, KCNK3, ATP2A1, DUT, PCNA, NEU4, PGC, SCN9A, SAE1, KCNN3, PNP, MTAP, CDK7, GPR88, FLT4, SLC6A12, PDE1C, IRAK4, RPS6KA1, NEU2, RAF1, HDAC2, VCP, TYMP, BCL2L1, CHRNA4, PAK2, GRIA2, CDC42, BRPF1, TK1, MGLL, PABPC1, MCHR1, JAK1, GGH, APH1B, PDE7A, PLA2G10, FTO, HSD17B14, MAP3K13, ADRA1A, EHMT1, PDGFRB, INSR, GRIN1, P2RX7, PRKACA, EZR, PIP4K2C, SRD5A1, RARA, OPRD1, CTSK, CAMKK2, BTK, SLC2A2, SHH, ALOX5, RARS1, HTR3A, CRHR1, SETDB1, SLC18A2, HTR5A, AGPAT2, CDK4, CES1, GRM2, TKT, BRD2, CTSL, SERPINC1, KDM4B, MME, PDE5A, MAOA, ENPEP, HIPK4, TSPO, CMA1, NOS3, SHBG, HSD11B2, CASP3, BRAF, INMT, HSP90AA1, FLT1, C1R, KEAP1, SELP, PSMB5, EIF4E, PLEC, BDKRB1, MC4R, ADORA2A, OXSR1, PTPN2, FBP1, ITGA2B, FOLH1, TNF, CYP2C19, PRMT5, ADORA3, ADRB2, PIK3R1, FUT5, ITGB1, CYP3A4, CA12, UBA2, PDE4B, BMP1, KDM5C, PAK5, SOAT2, KLKB1, TNNT2, ADK, MYLK, GRK1, HCN2, SLC6A13, SLC6A4, PRSS1, PPP2R5A, MMP3, RNASEL, YARS1, STK38, CILK1, DOT1L, NTSR1, ABHD6, PTGDR2, CYP1A2, EP300, MAP4K4, LYPLA1, SIRT2, CDC42BPA, CHRNB4, TOP2A, SMO, AXL, ADRA2C, EBP, ACHE, MAP3K12, IGFBP3, PPARG, MAP3K14, CDK1, RPS6KA3, GABRA2, CHRNB3, BHMT, MPEG1, PLK1, IGF1R, LGALS4, DNAJA1, ABCC1, RIPK2, TUBB1, SLC6A9, CSNK1D, TGFBR1, PRP4K, DPP4, TERT, IKBKE, CDA, HDAC1, HRAS, CASP6, SPHK2, GCLC, BCL2, FGFR3, SRC, CHRM3, PLAU, BRD4, CDK2, TRAP1, HSD17B2, ROCK1, TNKS, ITK, CLK1, PYGB, MGMT, YES1, MTOR, SLC5A1, PPP1CC, KDM4C, CA14, LCK, AMY1A, TNNC1, P2RY11, GYS1, HSP90AB1, PDE9A, NQO2, CTSD, PTGER1, KISS1R, CXCR1, TAB1, HPSE, PRMT6, SMYD2, CXCR3, AGTR1, ADRA1B, CA5A, CHRNA2, GRM1, EIF2AK3, POLB, CXCR4, PNMT, CCKBR, RBP4, KIT, AKT2, CREBBP, HTR2C, LGALS3, CYP2A6, NR3C1, GLI1, CYP2D6, GSTK1, JUN, PREP, DRD4, TRPV1, RAC1, ERBB2, FASN, DAGLA, GABRA5, P2RY1, FABP4, FFAR1, PYGL, NEK1, CTSB, CLK4, CA7, LYN, THRA, IL2, HTR1A, PRKCB, F2, PLAT, SLC1A1, CHRM1, PSEN2, APP, PRMT8, SETD7, NOX1, TAOK3, HPRT1, HUNK, EDNRA, SERPINA6, PAK6, PDGFRA, DNMT1, ABCC8, CCR2, BAZ2B, CAPN1, NAMPT, HSD11B1, HCN4, DAO, EZH2, PLK2, FGF2, DDR2, PGR, CCNA2, AKT1, HTR1F, CDK9, SGK1, CA2, PARP1, NAAA, EBPL, CASP1, LAP3, CYP11B2, GSTM1, GNRHR, HCRTR2, HTR1B, PDE10A, SOAT1, NR1H4, CCND1, TP53, KDM1A, RNASE1, OPRL1, P2RX1, CA3, ADA, CDC45, PIM3, TTR, HRH2, LIPE, SNRK, HTR2B, PCSK7, CTSS, EHMT2, CA5B, GAA, ADRB3, ACE2, TPSAB1, MAN1B1, RAP1A, PAK4, ALDH3A1, PRKCE, IMPDH1, ACACB, CBR1, AR, VDR, MC5R, ST3GAL1, MAPK1, SLC1A3, HLA-DRB1, SLC2A3, IDO1, PRMT1, PKM, MET, ADAM17, TAAR1, SLC29A1, SLC6A3, CCR8, HTR2A, PDPK1, MKNK2, FNTA, BACE1, CHRNB2, STAT3, HSPA8, HCAR2, HIF1A, SLC2A1, CYP19A1, PTGDR, JAK2, GABRG2, TRPV3, SLC28A3, CCNE2, SYK, MGAM, PPARA, ABCB1, MAOB, CFD, PPARD, ST6GAL1, TPO, PRKCA, HTR4, MAPK3, QPCT, CHRNA5, GRM5, NR1H3, KCNA3, PRMT3, GRK2, NNMT, CHRM5, TDP1, PTGER4, DYRK1A, CCNB1, TOP1, LIPC, SCN1A, RNASE2, GRM4, SLC6A11, TNKS2, GLO1, SCN5A, CA4, GPR119, CYP26A1, OPRM1, PIK3CA, DSTYK, UPP1, SLC5A2, CYP11B1, AVPR1A, ABHD12, ADCY10, ABHD16A, EPHB4, EIF4H, CHRNA3, CA13, CSNK1A1, WNK2, SPHK1, CAMK2G, AKR1B1, NFKBIA, LTA4H, CASP2, CPA1, UGT2B7, GSTP1, DPP7, TNNI3, GBA1, EZH1, GHSR, CCNH, MAP3K7, PSMB1, MAP3K5, THRB, HSPA5, TACR2, PRPF4, HCN3, PTGS1, CTSC, HAO1, GABRA3, NMUR2
Column: Table3.xlsx-Removal_of_repeatability_mix1-mix1_drug_target

Paper: PMC12367666 (part 1 of 3)
